Paper: PMC7226360
Source: Rummagene, which extracts columns of genes from supplementary tables. Genes are given as human symbols even where the study used another organism, and not in the table's order.

Column: biomolecules-10-00566.nxml--Type-I_UBL
Caption: cascade of three enzymes—and parallel regulatory processes [56,60]. Nine Ubl proteins have been identified (**Table 1**)  Known ubiquitin-like proteins and the protein domains that specifically recognize themUBQNEDD8FAT10ISG15SUMOsAtg8Atg12URM1UFM1
Genes (5): NEDD8, ISG15, UFM1, URM1, UBD
